Source: Rummagene, which extracts columns of genes from supplementary tables. Genes are given as human symbols even where the study used another organism, and not in the table's order.

Genes (24): AFG2B, ALDH16A1, AMIGO1, ANAPC13, B3GAT1, COPA, DDX11, DENND4B, DHRS1, EDEM2, EIF3CL, FANCA, GSTM3, HOXC10, IL1A, MDM4, MEIOB, MTERF3, PROZ, RAB13, SCRN2, TEF, UPK1A, ZNG1A
Column: cancers-16-02517.nxml-Table_1-Gene

Genes (71): AFG2B, ALDH16A1, ANAPC1, ANAPC10, ANAPC13, ANAPC16, ANAPC2, ANAPC4, ANAPC5, ANAPC7, ARCN1, B3GAT1, BLM, BRCA1, CDC16, CDC23, CDC26, CDC27, COPA, COPB1, COPB2, COPE, COPG1, COPG2, COPZ1, DDX11, DENND4B, DHRS1, EDEM2, EIF3A, EIF3B, EIF3CL, EIF3D, EIF3E, EIF3F, EIF3G, EIF3H, EIF3K, EIF3L, EIF3M, FAAP100, FAAP20, FAAP24, FANCA, FANCB, FANCC, FANCE, FANCF, FANCG, FANCL, FANCM, GSTM3, HOXC10, IL1A, IL1R1, IL1R2, MDM2, MDM4, MEIOB, MTERF3, PROZ, RAB13, RMI1, SCRN2, SERPINA10, TEF, TOP3A, TP53, UPK1A, USP7, ZNG1A
Column: cancers-16-02517.nxml-Table_2-Extended_Genes

Genes (8): CENPS, CHL1, FAAP100, FAAP20, FAAP24, MEIOB, MTERF3, RBAK
Column: cancers-16-02517.nxml-Table_2-Aliases

Paper: PMC11274789
